Source: Rummagene, which extracts columns of genes from supplementary tables. Genes are given as human symbols even where the study used another organism, and not in the table's order.

Genes (7): ZEB2, DDAH1, AKT1, PBX3, FOXC2, AKT3, MYH9
Column: ol-26-01-13907.nxml--Downstream_molecules_impacted
Caption: mechanisms and therapeutic potential of circ_NRIP1 in malignant tumors affecting humans (Tables I and **II**)  Regulatory mechanism of circ_NRIP1 in certain cancer typesHOXC8, cyclin D1, MMP2, MMP9PTP4A1, ERK1, ERK2-SEMA4D, SNAI1AKT1MYH9DDAH1ZEB2IL-25JAK2, STAT1, p38PBX3FOXC2AKT3

Paper: PMC10272956
